Paper: PMC12365271
Source: Rummagene, which extracts columns of genes from supplementary tables. Genes are given as human symbols even where the study used another organism, and not in the table's order.

Column: 41598_2025_16012_MOESM2_ESM.xlsx-tcmsp_Swisstarget-Unnamed_1; 41598_2025_16012_MOESM2_ESM.xlsx-FIGURE_2A_DATA-DRUG
Genes (309): CCR5 GIPR ADRA2C PLA2G4A IFNB1 SHBG ICAM1 CA13 P2RY6 LAP3 SIGMAR1 PGR HSD11B2 FNTB AKR1C2 GRIA2 PTGS2 FABP4 PHF8 RXRA THRB KDM5C TOP2A GABRA1 NOS2 EP300 PTPN1 IGF1R SCD CPA3 KDR AKR1B1 TYMS CNR1 PDE4D METAP2 FTMT ADRA1A CA9 DPP4 PRKCD GRIN2A SLC6A3 SREBF2 NPC1L1 ITGB6 POLA1 MAOB ADH1C PTGIR NR1I2 ACP1 GBA1 PTGER4 CAMK2D NAAA AR HAO1 ADRA1D GLIPR2 GABBR1 DNM1 TERF1 CASR ADRB1 MME CPB2 POLB PTGIS CKM GRM2 PLA2G2C MMP8 ADORA3 AKR1C1 CES2 ALK FAAH SERPINA6 PRSS3 ESR1 PLA2G2A SLC6A2 HTR1A AURKA LCK KDM4C SLC7A5 G6PD NFKB1 FAP CHRM1 PTK2 NCOA2 NOS3 ITGAV TACR1 GOT1 PDE5A CYP17A1 EGFR ESR2 ACHE KDM4E SLC6A4 PIK3CG GPBAR1 CA3 CNR2 RELA ITGB1 LIPC MMP1 FDFT1 TAT PTGER2 PTGER3 SLC1A2 TRPV1 HSD11B1 GABRG2 FNTA GRIA1 IDO1 LRP1 HEY1 CHRM2 APOA1 SCN5A DRD1 SLC22A6 HSD17B3 PGC ITGB2 GLUL FPR2 ADORA1 ALOX12 CAT CA14 CACNA2D1 PLA2G1B ADH1A NOS1 PTGDR ADAM17 CA4 IL4 EPHX1 MAPK14 ACE2 SRD5A2 ITGA4 ITGB5 TYRO3 EDN1 NISCH GPR55 SIRT2 PEPD FYN NR1H3 CHEK1 SRC GRIN1 TDO2 FABP2 PLA2G10 MAPK10 F2 SOD1 DPEP1 CDC25B KDM2A PPARG ALOX15 NR3C1 FABP1 ACE CA6 ADRA2A NR1I3 AOC3 ANPEP HSD17B2 LTB4R IL6 UGCG FABP3 MAOA CTSD ALOX5 PREP LIPG RORA FOLH1 KDM1A REN PTAFR HRH3 MMP3 SLC18A3 GABRB2 AKR1C3 P2RY12 EPHX2 ADRB2 EGLN1 PTPN2 MMP13 TNF PTGER1 CETP KCNMA1 HLA-A AKR1B10 SLC22A2 GSTP1 TERT XIAP TTR NCF1 ADRA2B GABRA6 GABBR2 DNPEP BACE1 GUSB CTSB DLG4 PTGES PPARA FFAR1 FABP5 PTPN11 PLG TH PTPRF ITGA2B PTGS1 PKLR GSK3A CD81 PRKCH FKBP1A PPARD PTGFR CYP2C19 ECE1 PLA2G5 UGT2B7 GABRA2 CA1 RORC PAOX PON1 PFKM MMP9 CA12 CTRB1 GABRR1 CA2 NR1H4 TAAR1 CSNK2A1 CA7 ATP12A PRKCA GRIN2B GCGR GNPAT CDC25A SSTR5 MAPK3 ITGB3 KCNK2 BCL2 CES1 GRIA4 CA5B DPP7 GRB2 TPO ADH1B GRIK5 CYP19A1 HMGCR RNPEP ENPEP FASN ADRA1B GRM5 SRD5A1 BCHE ITGAL SLC15A1 CAPN1 GBA2 TK1 THRA PRKCQ SLC47A1 NR3C2 PTPN6 PRMT1 CYP51A1 TOP1 CA5A LTA4H

Column: 41598_2025_16012_MOESM2_ESM.xlsx-Genecards_OMIM-Unnamed_19
Genes (241): SEC61A1 COQ8B CR1 VWA1 HS2ST1 DAAM2 ATP1A2 MPZ FAT1 TARDBP NPPA CCDC28B TGFB2 RCC1 BSND FCGR2A PDZK1 S100A9 ENPP1 LAMB2 NPHS2 ABCD3 CD46 CLCNKA NPHS1 CLCNKB SLC2A1 SELL ZMPSTE24 SCARB2 DPYD NPR1 MTOR ITGA3 CTSS PHGDH CACNA1S YARS1 SFPQ PTPRO MTX2 ANKFY1 REN ADCY10 FCGR3B FASLG PIGV RERE NRAS TNNI3K TPRKB G6PC1 S100A8 PLA2G4A ESR1 NUP85 PLAUR SMAD7 PBX1 STIL NGF ABCA4 ATP1B1 CTRC NARS2 AGL PGM1 USH2A SLC30A10 NUP160 DPM3 NTRK1 CFHR3 WT1 TMCO1 PIK3CD CYP4A11 CTH RFX5 CPT2 DDR2 COQ6 PTGFR WDR73 DBT CFH TAL1 PAX7 IL10 ECE1 KIRREL1 WDR4 VAV3 ACTN4 CLDN19 APOA2 NUP205 PAX2 POGZ ARHGAP24 EYA3 SCP2 PRDM16 PLCE1 PEX10 LAGE3 CHI3L1 UNC13B MAD2L2 UROD CENPF PARS2 PRG4 CFHR5 GNB1 SOX18 TRIM8 ANLN CFHR1 PARP1 STX6 NUP133 IRF6 KIF14 NFIA C1QA GBA1 CSF1 PTPRC ATP1A1 NOTCH2 CR2 NPHP4 APOL1 VPS45 SDHB MYO1E GUCA2B KCTD3 SLC37A4 CDC73 NCSTN NR0B2 TGFB1 ADORA1 MTHFR RGS5 PSEN2 TRPC6 FAH SMARCAL1 NPPB FARSB PPOX NOS1AP KCNJ10 NAXE PRDX1 KCNH1 CD1D ELP1 PODXL SGPL1 VTCN1 CRB2 OSGEP ALDH4A1 PTGS2 UMOD PRCC DSTYK RBM8A TNFRSF1B PTPN22 LMNA PLA2G2A CLCN5 FCGR2B SELENON KHDRBS3 LMX1B MYH9 MPL YY1AP1 MASP2 SDC3 F3 NOTCH1 HPRT1 FUCA1 RAD54L HJV CD2AP ALG13 COPA MMACHC KDM5B TNNT2 MUC1 DDOST SMPDL3B VANGL2 NUP93 IL1A INF2 WNT4 FMOD CD9 DNM2 CERS2 LRIG2 F13B WAS PTCH2 C1QC SDHC C1QB TNFRSF9 JAK1 EGFR GJB3 DGKE NUP107 KIF1B NFKB2 PKD1 EDN2 MPV17 AGT TP53RK TBC1D8B PEX19 ESRRG COQ2 CEP104 CDC42 COQ8A WNT3A F5 AKR1A1 VPS33A

Column: 41598_2025_16012_MOESM2_ESM.xlsx-FIGURE_2B_PPI_NETWORK_DATA-name; 41598_2025_16012_MOESM2_ESM.xlsx-FIGURE_2B_PPI_NETWORK_DATA-shared_name
Genes (250): MMP9 THRA IL6 GPBAR1 AURKA PIK3CG CD81 CETP GOT1 PTGIS ITGB3 SLC6A2 LTB4R NCF1 ADORA1 ADORA3 TNF PRKCA ADRA1A CYP2C19 ADRB2 SRC THRB ENPEP GRIA4 PLG PLA2G1B CAPN1 CASR CYP51A1 SLC6A4 PTGFR ANPEP NR3C1 CTSD TPO CTSB AR CHRM2 PTPN1 ADRA1D FABP2 CSNK2A1 CA4 GUSB LCK HSD11B1 SREBF2 CACNA2D1 PON1 IFNB1 EDN1 TTR CDC25B HMGCR FYN NFKB1 GRB2 FABP3 GSTP1 HTR1A PTGER4 NCOA2 CDC25A AKR1B1 CCR5 HLA-A SLC47A1 CPB2 PDE4D CHRM1 AOC3 MME MAOB CAMK2D ALOX5 CA3 EP300 NOS3 DNM1 PPARA TRPV1 HSD11B2 RORC TOP1 GRIA1 MMP13 TH CA12 PRKCQ PTGER3 SIGMAR1 PPARG GRIN2B CNR1 UGT2B7 PTGIR PPARD AKR1C2 FDFT1 ITGAV MMP3 NR1H4 EGLN1 KDM1A AKR1C1 TDO2 KDR SOD1 F2 ADH1B SRD5A2 P2RY12 NPC1L1 HSD17B3 PTGS2 PTPN2 HAO1 MAPK14 PREP HEY1 IGF1R DRD1 CA2 ACE2 FAAH ADRA1B NR1I2 SCD SIRT2 GABRG2 PTGER1 FKBP1A BACE1 LRP1 LIPC SERPINA6 GABRA2 GRIN2A FASN SLC18A3 APOA1 TK1 TERT EPHX2 HRH3 BCL2 TYMS DLG4 SLC1A2 SLC6A3 PGR TERF1 FABP5 SHBG LTA4H PLA2G2A ITGAL ECE1 PFKM RXRA TAT SCN5A ALOX15 IDO1 GBA2 ESR2 CYP17A1 UGCG CES1 CYP19A1 ATP12A GABBR1 RELA FABP1 ACP1 GRM5 G6PD NR1H3 REN TACR1 TOP2A PTGS1 CAT SLC22A6 EPHX1 NOS2 FPR2 EGFR ADRA2A ACHE PTPN6 DPP4 NOS1 ITGB6 FOLH1 ADAM17 GABRB2 MAOA ACE IL4 PKLR GRM2 PRKCD SRD5A1 FABP4 ITGB2 PTAFR NR3C2 PTGES CA9 ITGA4 LAP3 PTGER2 DPP7 PLA2G10 DUSP16 GRIN1 ADRA2C ALOX12 CNR2 AKR1C3 NR1I3 ITGA2B MAPK3 ADRB1 GABRA1 BCHE GABBR2 GRIA2 SLC15A1 PRMT1 SLC22A2 PTK2 LIPG ITGB1 ESR1 RORA CES2 ICAM1 ADH1C XIAP CA1 PTPN11 ALK PLA2G4A KDM4C CHEK1 GLUL MMP1

Column: 41598_2025_16012_MOESM2_ESM.xlsx-FIGURE_2E_NETWORK-TARGETGENE; 41598_2025_16012_MOESM2_ESM.xlsx-FIGURE_2E_TYPE-TERM
Genes (122): PRKCD ADRB1 PTGER4 ADRA2B THRA MMP9 PLA2G4A NFKB1 NCOA2 CHRM1 ADRA1D PRKCA PRSS3 IL4 GABRG2 ALOX5 PPARA UGT2B7 SSTR5 PLG GRM5 GABRA1 ADRA1A TH ESR1 GABBR2 CHRM2 DRD1 NR1I3 XIAP MMP3 PPARD TACR1 PPARG IL6 PLA2G10 GIPR FYN PLA2G1B KDR HEY1 TRPV1 MAPK10 ITGA2B NOS3 GCGR NOS2 GRIN1 PIK3CG LTB4R FPR2 CDC25A GSTP1 EDN1 EP300 ITGAV PRMT1 PTPN11 PTGER3 PFKM CNR1 RXRA ADRA1B EGFR ADORA1 ITGB1 CNR2 HTR1A CAT GABBR1 PTGS2 PTGER2 TERT ADRB2 SRC GRIN2B CTSD RELA ESR2 PTGER1 CACNA2D1 EPHX1 ADRA2C PLA2G2A PGR PTGFR THRB PTGIR BCL2 MMP1 ADORA3 PTGDR CDC25B GRIA4 ADRA2A AR IGF1R SRD5A2 PTAFR EPHX2 NOS1 EGLN1 TNF PTK2 GABRA2 GRIA1 MAPK14 ALK GRB2 DNM1 HRH3 GRIN2A MAPK3 GRIA2 GRM2 MMP13 CYP17A1 NR3C1 PDE4D CAMK2D GABRB2 F2
